Paper: PMC8607722 (part 3 of 20)
Source: Rummagene, which extracts columns of genes from supplementary tables. Genes are given as human symbols even where the study used another organism, and not in the table's order.

Column: 40246_2021_368_MOESM3_ESM.xlsx-DE-ACC-Unnamed_7
Caption: We have used single-cell RNAseq data from **3**  Additional file 3. Supplementary Tables - 4, 10, 13, 14, 17, 18, 19
Genes (843): AACS, AASS, ABAT, ABI2, ABRACL, ABTB3, ACAP3, ACSL3, ACTN2, ADAM33, ADARB2, ADCY1, ADCY2, ADCYAP1R1, ADGRL2, ADRA1A, ADRA1B, AFF1, AK5, AKAP13, ALDH1L2, ALDOC, AMPD2, ANKRD11, ANKRD18A, ANKRD18B, ANKRD29, ANKRD50, ANO3, ANO4, AP1S2, APLP2, APMAP, APOD, APP, ARAP2, ARHGAP20, ARHGAP26, ARHGAP32, ARHGAP36, ARHGAP5, ARL4A, ARL4C, ARL5A, ARL6IP1, ARL6IP5, ARNT2, ARPP19, ASCL1, ASIC2, ASPH, ATCAY, ATP11C, ATP1A1, ATP1A2, ATP1A3, ATP1B1, ATP1B2, ATP2A2, ATP6AP1, ATP6AP2, ATP6V0B, ATP6V0C, ATP6V0E2, ATP6V1A, ATP6V1G1, ATP9A, ATRNL1, B2M, B3GALNT1, B4GAT1, BAIAP2, BAZ2B, BBX, BCAT1, BCL11A, BDP1, BMAL1, BRINP3, BTBD8, BTG1, BTNL9, C11orf87, C14orf132, C1orf115, C8orf34, CA10, CA11, CACNA1A, CACNA1B, CACNA2D1, CACNA2D3, CALB1, CALB2, CALY, CAMK1D, CAMK2A, CAMK4, CAMKK2, CANX, CAPRIN2, CBLN2, CCDC144A, CCDC152, CCDC30, CCDC85A, CCK, CCNH, CD200, CD47, CD59, CD63, CDC40, CDC42BPA, CDH13, CDH18, CDH4, CDK5R1, CDK6, CDS2, CELF2, CENPC, CEP126, CEP152, CFAP46, CFAP97, CHGB, CHKA, CHL1, CHN1, CHRNA6, CHRNA7, CHRNB3, CISD2, CLCN3, CLIP3, CLSTN1, CLU, CMYA5, CNGB1, CNIH1, CNKSR2, CNR1, CNTN1, CNTN5, CNTNAP2, CNTNAP4, COCH, COL11A1, COL12A1, COL16A1, COL19A1, COL21A1, COL24A1, COL25A1, COL5A3, COL6A1, COL9A1, COXFA4, CPLX2, CPNE4, CRACD, CRACDL, CREB5, CRH, CRIP2, CRYBG3, CRYM, CSMD1, CSMD3, CTNNA2, CTNNAL1, CTSB, CTSD, CTSF, CTTNBP2, CUTA, CXCL14, CYFIP2, DAAM1, DAB1, DAB2, DCAF6, DCLK1, DCN, DCX, DDAH1, DDR2, DGKG, DGKH, DIPK2A, DIRAS2, DKK3, DLG1, DLGAP1, DLGAP2, DLL3, DLX1, DLX5, DMD, DNAH6, DNAH7, DNAJC2, DNER, DOCK10, DPP10, DPP6, DPYD, DST, DYNC1I2, DYNC2H1, DYNC2I1, EBPL, ECE2, ECPAS, EEF1A1, EFHC1, EFHD2, EFNB2, EGFL6, EGFR, EIF1AX, EIF4A2, ELAVL2, ELMO1, EML6, ENC1, ENTPD3, EPB41L2, EPB41L4B, EPHB6, EPS8, ERBB4, ERC2, ERGIC3, ERO1A, ERP29, ETS2, ETV1, ETV5, EXOC6, FAIM2, FAM107A, FAM135B, FASTKD1, FAT3, FBXW7, FGF12, FGF14, FGFR1, FLRT1, FMNL2, FNBP1L, FOXP1, FOXRED2, FSTL5, FXYD6, FYRD1, GAB1, GABARAPL2, GABBR2, GABRA1, GABRA2, GABRB2, GABRG1, GABRG2, GAD1, GAD2, GAP43, GCC2, GCNT2, GDA, GET1, GLG1, GLRA2, GNAI1, GNAL, GNAS, GNG12, GNG2, GNG4, GPATCH2, GPM6A, GPM6B, GPR12, GPR137C, GPX4, GRAMD2B, GRIA3, GRIA4, GRIK1, GRIK2, GRIK3, GRIN2A, GRIP1, GRIP2, GRM3, GRM5, GSTM3, GTF3C6, GUCY1A2, GULP1, H3-3B, HACD3, HAPLN1, HDAC9, HGFAC, HHATL, HIPK1, HIPK2, HLA-A, HLA-B, HMBOX1, HNRNPU, HOMER1, HOPX, HS6ST2, HSP90AA1, HSP90AB1, HSP90B1, HSPA13, HSPA5, HSPA8, IFT57, IGF1, IGFBP3, IGK, IGL, IL1RAPL2, IL6ST, INA, INPP4A, INPP4B, INPP5F, INTU, IPCEF1, IRAG2, ITGAV, ITM2B, ITPR1, ITPR2, JAM3, JMJD1C, KCNA1, KCNA3, KCND2, KCNH3, KCNIP1, KCNIP4, KCNJ3, KCNK1, KCNMA1, KCNMB4, KCNQ3, KCNT2, KCNV1, KDM5A, KHDRBS2, KHDRBS3, KIAA0930, KIAA1549, KIAA1549L, KIDINS220, KIT, KITLG, KLHL13, KLHL2, KLHL5, KMO, KMT2C, L3MBTL4, LAMB1, LAPTM4B, LDB2, LDHB, LGI2, LGI4, LHFPL6, LHX6, LIN7A, LMF1, LMO3, LMO4, LMO7, LPIN2, LRP1B, LRPAP1, LRRC39, LRRIQ1, LRRK2, LRRN3, LRRTM3, LSAMP, LUZP1, LY6H, MACF1, MAD2L2, MAGED1, MAL2, MAN2A1, MAP1LC3B, MAP3K5, MAP4K4, MAP4K5, MAP6, MAPK10, MAST3, MBNL2, MBP, MC4R, MEF2A, MEGF11, MEIS2, MGLL, MGST3, MICAL2, MKNK1, MLIP, MMD, MMP16, MN1, MNAT1, MNS1, MOBP, MPHOSPH8, MRTFB, MT-ATP6, MT-ATP8, MT-ND4, MT-ND4L, MTMR6, MTSS1, MTUS1, MYH10, MYO5C, MYO6, MYSM1, MYT1L, N4BP2, NAAA, NAP1L3, NAP1L5, NAV1, NAV3, NCAM2, NCR3LG1, NDFIP1, NDFIP2, NDN, NDNF, NDST3, NECAB2, NEFL, NEFM, NEGR1, NELL2, NETO2, NEUROD6, NFIA, NFIB, NHS, NIN, NINL, NIPAL2, NIPAL3, NLGN4X, NLK, NOS1AP, NPAS1, NPAS3, NPTX1, NPTXR, NR2E1, NR2F1, NR2F2, NR3C1, NRGN, NRIP3, NRP1, NRSN2, NRXN1, NRXN3, NSG1, NSG2, NTN4, NTNG1, NUAK1, NUMB, NYAP2, OAT, OCIAD1, OLFM1, OLFM3, OPHN1, OPRM1, OSBPL3, OSBPL6, OSBPL8, OTOGL, P2RX7, PAK1, PARM1, PAWR, PCDH10, PCDH15, PCDH18, PCDH7, PCDH8, PCDH9, PCLO, PCNT, PCP4L1, PCSK1N, PCSK2, PDE1A, PDE3A, PDE7B, PDIA3, PDK3, PDZRN4, PEAK1, PEG10, PEG3, PFKFB3, PGM2L1, PGRMC1, PHACTR2, PHLDB2, PHYHIPL, PID1, PIK3R1, PIK3R3, PIP4K2A, PITPNC1, PLAGL1, PLCB4, PLCH1, PLCXD3, PLD3, PLD5, PLEKHH2, PLP1, PLPPR4, PLPPR5, PLS3, PLXDC2, PLXNA1, PNMA2, PNMA8A, PNOC, PODXL2, PPFIA2, PPIB, PPP1R12A, PPP4R4, PPT1, PRDM2, PRKCA, PRKCB, PRNP, PROX1, PRPF38B, PRRC2C, PSAP, PSD3, PSRC1, PTCHD1, PTER, PTGFR, PTK2, PTK2B, PTPDC1, PTPN13, PTPRB, PTPRD, PTPRK, PTPRM, PTPRN2, PTPRO, PTPRR, PTPRT, R3HDM1, RAB15, RAB3C, RABAC1, RALYL, RANGAP1, RAP1GAP, RAPGEF5, RASAL1, RASAL2, RASGRF1, RASGRF2, RASGRP1, RASL10A, RBFOX1, RBM25, RBMS3, RCAN2, RCN2, REEP1, REEP5, RELN, REPS1, RERG, REV3L, RGMB, RGS12, RGS16, RGS4, RHBDD2, RIMS2, RIPOR2, RNF144A, RNF213, RNPC3, ROBO1, ROBO2, RPH3A, RPS13, RTN1, RTN3, RTN4, RTTN, RUNX1T1, RXFP1, RXRG, RYR2, SANBR, SARAF, SASH1, SAT1, SATB1, SATB2, SCAMP1, SCAMP5, SCG2, SCG3, SCG5, SCN2B, SCN7A, SCRG1, SDK2, SEC14L5, SEC24D, SEC62, SELENOK, SELENOT, SEMA3A, SEMA3C, SEMA3E, SEMA6D, SERINC1, SEZ6L, SEZ6L2, SFMBT2, SFSWAP, SFXN5, SGK1, SH3GL2, SHISA6, SHISA9, SIPA1L1, SIPA1L2, SIRPA, SKA2, SKIL, SLC10A4, SLC12A2, SLC12A5, SLC15A2, SLC17A7, SLC1A1, SLC22A17, SLC24A2, SLC2A13, SLC35F4, SLC38A1, SLC39A6, SLC44A1, SLC6A1, SLC7A14, SLC7A2, SLCO3A1, SLCO5A1, SLF1, SLIT1, SLIT2, SLITRK2, SLITRK4, SMAD3, SMARCA1, SMC6, SMG1, SMIM43, SNAP25, SNTB2, SOHLH1, SORBS1, SORBS2, SORCS1, SORCS3, SORL1, SOX5, SOX6, SP8, SPARCL1, SPATS2L, SPCS1, SPECC1, SPINT2, SPOCK1, SPOCK2, SPOCK3, SPRED1, SRM, SRP14, SRRM2, SRSF11, SSBP2, SSR3, SSTR2, SSX2IP, ST3GAL6, ST6GAL2, ST8SIA1, STRBP, STX1A, STXBP5L, SULF1, SV2A, SV2B, SYBU, SYNGR3, SYNJ2, SYNM, SYNPR, SYT10, SYT11, SYT17, SYT6, SYT7, SYTL2, SYTL5, TAC1, TACC1, TBC1D1, TCF4, TCF7L2, TEAD1, TECR, TENT2, TENT5A, TERF2IP, TESPA1, TF, TGFB2, THSD7A, THSD7B, THY1, TIMP2, TIPE3, TJP1, TLE2, TLE4, TLK1, TM2D3, TM6SF1, TM9SF2, TMBIM4, TMBIM6, TMCO1, TMEFF2, TMEM106B, TMEM145, TMEM147, TMEM178A, TMEM200C, TMEM47, TMEM50B, TMEM59, TMSB10, TMX4, TNPO1, TOX, TRB, TRIM22, TRIM36, TRIM9, TRPS1, TSPAN13, TSPAN3, TSPAN5, TSPAN7, TTLL7, TTYH1, TUSC3, TXNDC16, TYRO3, UBE2E2, UBE2QL1, UGP2, ULK2, UNC13B, UNC13C, UPP1, USP11, UTRN, VCF1, VDAC3, VIP, VIPR1, VMA21, VPS13A, VPS13C, VSNL1, VSTM2A, VSTM2B, VWA3A, VXN, WASF1, WIF1, WNT5A, WWP1, XRCC5, XYLT1, ZBBX, ZBTB16, ZBTB18, ZC3H13, ZCCHC12, ZDHHC23, ZMAT1, ZMAT4, ZNF286A, ZNF337, ZNF365, ZNF385B, ZNF385D, ZNF536, ZNF608, ZNF827, ZRANB2

Column: 40246_2021_368_MOESM3_ESM.xlsx-DE-ACC-Unnamed_8
Caption: We have used single-cell RNAseq data from **3**  Additional file 3. Supplementary Tables - 4, 10, 13, 14, 17, 18, 19
Genes (1073): AARD, AARS1, ABAT, ABI1, ABI2, ABRACL, ACADVL, ACSL3, ACTG1, ACTN1, ADAM22, ADARB2, ADCY2, ADCYAP1R1, ADD3, ADGRB3, ADGRG1, ADGRG6, ADGRL3, ADGRV1, ADRA1A, AGAP1, AGAP2, AJAP1, AK5, AKAP13, AKT3, ALDOA, ALDOC, ALK, ANAPC13, ANKDD1A, ANKH, ANKRD18A, ANKRD18B, ANKRD24, ANKRD55, ANO1, ANO3, ANOS1, ANXA5, AP1S2, APLP2, APOD, APP, ARAP2, ARG2, ARGLU1, ARHGAP18, ARHGAP20, ARHGAP21, ARHGAP26, ARHGAP32, ARHGAP5, ARHGEF28, ARID5B, ARL4C, ARL6IP1, ARL6IP5, ARL8B, ARMH4, ARNT2, ARPP19, ARPP21, ARX, ASAH1, ASAP1, ASPH, ASTN1, ASXL3, ATP11C, ATP13A3, ATP1A1, ATP1A2, ATP1A3, ATP1B1, ATP1B2, ATP2A2, ATP2B1, ATP2B4, ATP5F1B, ATP5PB, ATP6AP1, ATP6AP2, ATP6V0B, ATP6V0C, ATP6V0D1, ATP6V0E2, ATP6V1A, ATP6V1G1, ATP8A1, ATP8A2, ATRAID, B2M, B3GALT2, B4GALT6, B4GAT1, BAIAP2, BAIAP3, BCAP29, BCAT1, BCL11B, BCLAF3, BDP1, BEX2, BEX3, BEX4, BLCAP, BLTP1, BMERB1, BPNT2, BRINP2, BRINP3, BTBD3, BTBD8, BTNL9, C11orf87, C1QL2, C1QTNF7, C1orf115, C2orf80, CA10, CA13, CA2, CA8, CABIN1, CACNA1C, CACNA1D, CACNA2D1, CACNA2D3, CACNB2, CACNG3, CADM2, CADPS2, CALB1, CALB2, CALR, CALY, CAMK2A, CAMK2D, CAMK2N1, CAMK4, CAMKK2, CAMKV, CAND1, CANX, CAP2, CARMIL1, CASD1, CASK, CBLN2, CBLN4, CCDC88A, CCK, CCT2, CD200, CD24, CD59, CD99L2, CDC40, CDC5L, CDCA7, CDH10, CDH11, CDH12, CDH13, CDH18, CDH7, CDH8, CDH9, CDK14, CDK5RAP2, CDK6, CDO1, CDS2, CELF2, CEP112, CEP152, CEP162, CEP83, CFAP44, CFAP46, CFAP91, CHCHD6, CHID1, CHN1, CHRD, CHRDL1, CHRM3, CHST15, CHST9, CLIP4, CLK4, CLSTN1, CLU, CMYA5, CNGB1, CNIH1, CNKSR2, CNTN1, CNTN3, CNTNAP2, CNTNAP4, CNTNAP5, COA3, COL11A1, COL12A1, COL16A1, COL18A1, COL19A1, COL21A1, COL24A1, COL25A1, COL4A1, COL4A2, COL4A3, COL4A4, COL5A2, COL5A3, COL9A1, CORO1C, COXFA4, CPE, CPEB2, CPLX3, CPNE4, CPNE6, CPNE9, CRABP1, CRACD, CRACDL, CREB5, CREG2, CRH, CRIM1, CRIP2, CRTAC1, CRYBG3, CRYM, CSGALNACT1, CSMD1, CSMD3, CST3, CTBP2, CTNNAL1, CTSB, CTSD, CTSF, CTXND1, CXCL14, CXXC5, CYCS, CYFIP2, CYP3A5, DACH2, DAPK1, DCLK1, DCN, DDAH1, DDIT3, DENND11, DGKD, DIPK2A, DKK3, DLC1, DLG1, DLGAP2, DLX5, DMD, DNAH14, DNAH7, DNAJC1, DNAJC6, DNER, DNM3, DOCK10, DOCK4, DOCK9, DOK5, DPP10, DPP6, DPYD, DRC11, DSEL, DTD1, DTNA, DUSP4, DYNC1I1, DYNC2I1, ECE2, EGFL6, EGFR, EID1, EIF4A2, EIF4G2, ELAPOR2, ELL2, ELMOD1, ENC1, ENTPD3, EPB41L2, EPDR1, EPHA3, EPHA5, EPHB6, ERBB4, ERC2, ERG28, ERICH1, ERP29, ETS2, ETV5, EXOC6, EYA4, FABP7, FAIM2, FAM110B, FAM13A, FAM169A, FAM174A, FAT1, FAT3, FBXL7, FBXW7, FEZ1, FGF13, FGF14, FGF9, FGFR1, FHOD3, FKBP2, FLRT3, FNBP1L, FOCAD, FOXP1, FOXRED2, FREM1, FRY, FSTL5, FTH1, FTO, FXYD6, G3BP2, GAB1, GABARAPL2, GABBR2, GABRA1, GABRA2, GABRA4, GABRB2, GABRD, GABRG1, GABRG2, GAD1, GAD2, GALNT18, GAP43, GAPDH, GATM, GDA, GDF11, GET1, GHITM, GLRA3, GLT8D2, GNAI1, GNAL, GNAS, GNG4, GOLGA7B, GOLIM4, GOT1, GPAT2, GPATCH2, GPM6B, GPR12, GPR155, GPR158, GPR176, GPR22, GPRASP1, GRAMD1C, GRAMD2B, GRB14, GRIA4, GRID2, GRIK1, GRIK2, GRIK3, GRIN2A, GRIN3A, GRIP1, GRIP2, GRK3, GRM1, GRM3, GRM7, GRPR, GSDME, GSTA4, GTF2A2, GUCY1A2, GUCY1B1, H3-3B, HACD3, HAPLN1, HAPLN4, HDAC9, HDDC2, HEG1, HIGD1A, HIP1R, HIPK1, HLA-A, HMGN1, HMGN3, HOMER1, HOMER2, HOPX, HPCAL1, HRH1, HS6ST3, HSBP1, HSP90AA1, HSP90AB1, HSP90B1, HSPA5, HSPA8, HSPB3, HTR2A, ICA1L, ID2, IFI6, IFT43, IFT57, IGF1, IGK, IGL, IGSF11, IGSF21, IGSF9B, IL12A, IL1RAPL1, IL6ST, INPP4A, INTS10, IPCEF1, IRAG2, ITGA8, ITGB5, ITGB8, ITM2B, ITM2C, ITPR1, ITPR2, ITSN2, JAM2, JAM3, JARID2, JMJD1C, KALRN, KAZN, KBTBD6, KCNA1, KCNAB1, KCNC1, KCNC2, KCNH3, KCNH5, KCNIP1, KCNIP2, KCNIP4, KCNJ3, KCNK1, KCNMA1, KCNMB4, KCNQ5, KCNV1, KCTD15, KCTD16, KCTD4, KCTD6, KDM5A, KHDRBS2, KHDRBS3, KIAA0753, KIAA0930, KIAA1217, KIDINS220, KIF21A, KIRREL1, KIT, KITLG, KLF6, KLHL2, KLHL42, LAMB1, LAMP5, LAPTM4A, LAPTM4B, LARP1B, LCP2, LDB2, LDHA, LDHB, LDLRAD4, LEPROTL1, LGI1, LGI4, LGMN, LHFPL6, LHX6, LIMCH1, LMO3, LMO4, LMO7, LPIN2, LRP1B, LRRC28, LRRC4C, LRRC8B, LRRFIP2, LRRIQ1, LRRK2, LRRTM1, LRRTM4, LSAMP, LUZP2, LY6H, LYPD6, LZTFL1, LZTS3, MACROD2, MAF, MAGED1, MAGI2, MAN1A1, MAN2A1, MAOA, MAP1B, MAP1LC3B, MAP6, MARCKS, MAST3, MAST4, MATR3, MBNL2, MCTP1, MCUB, MDH1, MDH2, MED12L, MEF2A, MEIS2, MEIS3, MFF, MGAT4A, MGAT4C, MGLL, MGST1, MICAL2, MIMS2, MIS18BP1, MLIP, MLXIPL, MMD, MMP16, MNAT1, MOAP1, MORF4L1, MORF4L2, MPDZ, MPHOSPH8, MPPED1, MPPED2, MRAP2, MRPS6, MRTFB, MTMR6, MTMR7, MTSS1, MTUS1, MTUS2, MXRA7, MYB, MYH10, MYLIP, MYO16, MYO1B, MYO5C, MYO6, MYO9B, MYRFL, N4BP2L1, NAA20, NAB1, NAP1L3, NAP1L5, NBEA, NCALD, NCAM2, NCOR2, NDFIP2, NDN, NDST3, NDUFB11, NECAB2, NEFL, NEFM, NELL2, NEUROD6, NFIB, NGRN, NIN, NIPAL3, NKAIN2, NLK, NOS1, NPAS3, NPHP1, NPPC, NPTN, NPTX1, NPTX2, NPY1R, NR3C1, NRCAM, NREP, NRGN, NRIP3, NRP1, NRP2, NRSN1, NRSN2, NSF, NSG1, NSG2, NTNG1, NTRK2, NUAK1, NXPH1, NXPH2, NYAP2, OCIAD1, ODF2L, OLFM3, OMG, OPN5, OPTN, OSBPL6, OTOGL, OXCT1, OXR1, P2RX7, PAIP2, PAK1, PAK5, PARK7, PARM1, PARP8, PAWR, PCDH17, PCDH7, PCDH9, PCNX2, PCP4, PCP4L1, PCSK1, PCSK1N, PDCD7, PDE1A, PDE2A, PDE4B, PDE8B, PDGFD, PDGFRA, PDHB, PDIA2, PDIA3, PDS5B, PDSS1, PDZD2, PDZRN4, PEAK1, PEBP1, PER3, PEX5L, PFKFB3, PFKP, PGAM1, PGAP1, PGK1, PGRMC1, PHACTR1, PHF14, PHF20L1, PHLDB2, PHYHIPL, PID1, PIK3R1, PIK3R3, PIP5K1B, PKD2, PKM, PKNOX1, PKP2, PLCH1, PLCXD3, PLD3, PLEC, PLEKHA5, PLEKHH2, PLEKHO1, PLK2, PLOD2, PLP1, PLXDC1, PLXDC2, PLXNA4, PLXNC1, PMEPA1, PNISR, PNMA2, PNMA8A, PODXL2, POLR3G, PPFIA2, PPFIBP1, PPIB, PPM1H, PPP1R2, PPP1R21, PPP2CA, PPP2CB, PPP2R1A, PPP3CA, PPT1, PRDX2, PREPL, PRKAG2, PRKCA, PRKCE, PRKCG, PRNP, PROX1, PRSS12, PRXL2A, PSAP, PSD3, PSMA4, PSRC1, PTCHD1, PTCHD4, PTER, PTGDS, PTK2, PTK2B, PTN, PTPRE, PTPRF, PTPRK, PTPRM, PTPRN2, PTPRO, PTPRR, PTPRT, PTPRZ1, PTTG1, PXDN, R3HDM1, RAB15, RAB1A, RAB27B, RAB3B, RAB3C, RAB3IP, RAD21, RALYL, RAP1GAP, RAP2A, RAPGEF5, RAPGEF6, RAPH1, RASAL1, RASGRF1, RASGRF2, RASL10A, RASSF8, RAVER2, RBFOX2, RBM25, RBMS3, RBX1, RCAN2, RCN1, RCN2, REEP3, REV3L, RFC1, RGMB, RGS4, RGS6, RGS7, RHBDD2, RHPN1, RIMBP2, RIMS2, RIPOR2, RNF150, RNF213, RNF6, RNPC3, ROBO1, ROCK2, RORA, RPH3A, RPL15, RRAGA, RTN1, RTN3, RTN4, RUNX1T1, RXFP1, RYR1, RYR2, RYR3, SAMD12, SANBR, SARAF, SASH1, SATB1, SATB2, SCAMP1, SCG3, SCG5, SCN1A, SCN2B, SCN9A, SCOC, SDCBP, SEC14L1, SEC14L5, SEC24D, SEC61G, SEC62, SELENOK, SELENOT, SEMA3A, SEMA3C, SEMA3E, SEMA5A, SEMA6D, SERINC1, SERINC3, SERP2, SERTM1, SEZ6L, SEZ6L2, SFMBT2, SFRP1, SFSWAP, SFXN5, SGCZ, SGK1, SH3BGRL, SH3GL2, SH3GL3, SIDT1, SIRPA, SKA2, SKIL, SKP1, SLC10A4, SLC12A2, SLC17A7, SLC1A1, SLC1A3, SLC22A17, SLC24A2, SLC25A3, SLC25A4, SLC25A5, SLC26A4, SLC2A13, SLC32A1, SLC35F1, SLC38A1, SLC39A10, SLC44A1, SLC4A4, SLC5A3, SLC60A1, SLC6A1, SLC7A14, SLC7A3, SLC8A1, SLC9A7, SLC9A9, SLF1, SLIT1, SLIT2, SMAD3, SMARCC1, SMC6, SMIM43, SNAP25, SNCA, SNTG1, SNU13, SORBS1, SORBS2, SOX1, SOX13, SPARCL1, SPATA13, SPCS1, SPEF2, SPHKAP, SPINT2, SPOCK1, SPOCK2, SPRY2, SRD5A3, SRM, SRP14, SRP9, SRPK1, SRRM2, SSBP2, SSX2IP, ST3GAL5, ST3GAL6, ST6GAL2, ST8SIA1, ST8SIA4, STARD13, STARD4, STAT4, STMN2, STX1A, STX2, STXBP1, STXBP5L, STXBP6, SUCLA2, SUGP2, SV2A, SV2B, SV2C, SVOP, SYN2, SYNJ2, SYNM, SYNPO2, SYNPR, SYT1, SYT13, SYT17, SYT7, SYTL2, TACR1, TAFA1, TANC2, TAOK3, TCEAL2, TCF12, TCF4, TCIM, TECR, TERF2IP, TESPA1, TEX15, TF, TGOLN2, THEM4, TIPE3, TJP1, TLE2, TLE4, TLN2, TM2D3, TM6SF1, TM7SF2, TM9SF2, TMBIM4, TMBIM6, TMCO1, TMEM106B, TMEM132B, TMEM132D, TMEM178A, TMEM242, TMEM255A, TMEM35A, TMEM50B, TMEM59, TMEM9, TMEM9B, TMSB4X, TNIK, TOMM5, TOX, TOX2, TOX3, TPD52, TPD52L1, TPD52L2, TRANK1, TRB, TRHDE, TRIM22, TRIM9, TRPC3, TSC22D1, TSHZ2, TSPAN3, TSPAN5, TSPOAP1, TSPYL2, TSPYL4, TTLL7, TTN, TTYH1, TYRO3, UBASH3B, UBXN4, UGGT2, UNC13A, UNC13B, UNC13C, UNC5C, UNC5D, UQCR10, USP11, USP22, USP53, VAMP2, VAT1L, VAV3, VBP1, VCAN, VDAC2, VDAC3, VIPR1, VLDLR, VMA21, VPS13A, VRK1, VSNL1, VSTM2A, VWA3A, VWC2, VWC2L, VXN, WASF1, WASF3, WDR17, WLS, WSB1, WWP1, XRCC5, XYLT1, ZBBX, ZBTB18, ZCCHC12, ZDHHC23, ZEB2, ZFHX3, ZMAT4, ZNF365, ZNF385D, ZNF536, ZNF770
